Source: Rummagene, which extracts columns of genes from supplementary tables. Genes are given as human symbols even where the study used another organism, and not in the table's order.

Genes (9): BCL2 CRABP2 CYP26A1 NTRK2 PPP1CA RARB RET TOP2B VIM
Column: 12035_2022_Article_2949.nxml--Target
Caption: one-step RT-PCR using SYBR Green I detection method using the primers shown in Table **1**  RT-PCR oligonucleotidesPP1ATOP2BCYP26A1RARBRETCRABP2BCL2NTRK2VIM

Paper: PMC9463316
